Paper: PMC11615365 (part 2 of 2)
Source: Rummagene, which extracts columns of genes from supplementary tables. Genes are given as human symbols even where the study used another organism, and not in the table's order.

Column: 41467_2024_54246_MOESM5_ESM.xlsx-RT112-Numb-KD_vs_Ctr-KD-geneSymbol
Genes (496): ODC1, CPD, QNG1, MT-ND6, ZMIZ1, SLC9A7, COXFA4L2, UBE4B, MAP2, SLC7A11, DHRS3, PCLAF, SMIM5, ANXA3, SEC31B, NDRG1, ELAC2, HEPACAM2, GIPC1, SLC9A4, LTBR, CDC37, VAV1, TFPI2, PMEL, RAB26, GCOM1, NIBAN1, PAK6, SFXN2, AOX1, LAMA1, MTMR2, RASA4, FOXL1, CIZ1, GLIPR1, BLACAT1, WTIP, SEMA3B, CTDSPL, MYL9, CCDC69, HAS3, OAF, IL9R, ID2, FYB1, ZFHX3, RGS14, ALDOC, DLK2, MYZAP, HCAR2, DDIT4, EIF4EBP1, UPK1B, SORL1, FAM187A, CASP14, MT-ND4L, ITPRIP, EPHA3, CAPN8, ADAMTS1, TMPRSS13, ACTBL2, VLDLR, NEGR1, FSCN1, TRIM8, TMA7, SEMA5A, TMPRSS4, HDDC2, TAGLN, NLN, CGNL1, PNPLA1, NCF2, UNC5B, EGLN3, INPP5A, ALDH1A3, NDRG4, EPSTI1, S100P, ENC1, ADAMTSL4, OAS2, CPA4, EFEMP1, FAT2, SCD, HSPE1, CISD2, ALDH3B2, CDCP1, HDGFL3, MACC1, ALPG, NECTIN1, ADGRE1, SLC9A2, IFITM1, PPM1H, NUMB, LPCAT2, ST6GALNAC1, DIO2, PAPSS2, EPHB3, SYT16, CAV1, H1-0, ARL14, CLCA2, FAT4, ZNF678, PRSS23, RFFL, CCN1, LGMN, DENND1A, GLUL, LIPA, MCOLN3, ZNF750, CC2D1A, NGFR, SLC37A2, PXK, SPP1, PLA2G4B, S100A8, C16orf54, PGM1, VXN, PLCXD3, MYPN, MTUS2, CCDC85A, PLD6, DUSP7, CCNE1, NRP2, RASA4B, IFIT2, XDH, ICAM3, MFSD2A, CACHD1, CEACAM1, RNASEH1, SPRR3, SEC14L2, COXFA4L3, SDC2, COX7A2, MACROD2, MGLL, SLC39A8, CTNNA1, SOCS2, MOCS1, CD68, MFSD6, OPN3, PLAAT4, DAB2IP, USP18, TPM1, MEGF6, SHROOM2, P2RY6, EPGN, SCML2, PKDCC, PTGS2, GPC4, PELI2, PHGDH, THBS1, SH3TC1, PLXNB3, ARL4D, THBD, ESRRA, GPAT3, TENT5A, IFFO2, VSIR, MMP2, BDKRB2, CCN2, DYSF, CYP2S1, SYTL5, APOL3, TSKU, EDIL3, RASSF3, CAPN5, TFEB, COL5A2, IRAK1, ZNF185, ITGBL1, SAMD4A, ZNF738, IFI27, KATNAL1, ABTB3, DENND2B, ALDH4A1, ADCY9, RDM1, HMCN1, PLEKHG3, RAET1E, COL4A4, PSG5, IGFBP5, DOLK, FHOD3, LMO7, IL6R, SLC2A9, CMTM3, HSD11B1L, CLU, TGM2, TGFB1, ALPP, KIF3C, GSKIP, UGT1A10, SEMA3D, KIAA1191, HIP1, TNFRSF19, SLC2A12, GLTP, DYNC1H1, PXDN, B3GALT5, P3H2, SLC16A12, RASSF6, PLA2G2F, TRIM31, SH3PXD2A, F3, KRT6B, PAPPA, SEMA3A, EPHB2, STRA6, IGFBP3, SLC7A2, RAET1G, SLC6A2, PSMB9, SOX7, SEMA4B, EDN1, MATN3, SQOR, CLDN16, ARHGAP29, CSTA, PLEKHM3, RGS3, DDAH1, S100A10, VIM, RAB30, MB, CTSF, KAT2B, SFXN3, KLK10, SPINK5, KCND2, CEMIP2, TNFAIP2, LIMS4, CADM2, MYO3B, STON2, ERP27, PODXL2, NALCN, RAC2, L1CAM, SPNS2, TPCN1, AUTS2, HOXA3, DHRS1, PSMA2, VEPH1, TSPAN8, FN1, SDC1, ATP2C2, SIM1, DIPK2A, NETO1, NT5E, GABRP, MOB3C, BHLHE41, HERC5, SUMO3, FTL, TINAGL1, KDSR, HACD2, FKBP14, COL4A6, NOL4L, FBXW10B, IL1B, TGFB2, BATF, PHEX, MAP2K6, CALD1, IGFL1, ASMTL, SACK1A, VDR, DENND5B, NUTM2A, RASD2, SPOCK3, THSD7A, FYCO1, NEK6, NRK, DOCK9, SCNN1A, MTFP1, CERS3, P2RY2, SLC43A1, TUBA1A, DNAJB4, TRIB3, ST3GAL4, CPNE7, UTRN, MVP, CELSR3, CRISP3, CPPED1, PCSK9, FGD5, GLP2R, PTPA, TGM5, PPFIBP2, CAVIN1, CAPNS2, FZD10, KLHL29, CRLF1, CHCHD4, ST6GALNAC2, ANKRD1, AGR3, IGFBP4, ALDH3B1, CLEC7A, PRR15, CMPK2, NSF, KIFC3, AKAP12, MAPK13, SPG21, METTL21A, LCN2, DEPTOR, RNF166, TWF2, BBOF1, SH3BP2, FAHD2A, MGP, MAML3, SERPINB2, SLITRK6, KDM6A, TUBB3, ENOX1, TMPRSS11E, CFAP44, NRBP2, HCAR3, HTR1D, MITF, ERBB4, KIRREL1, UBA6, MT-ND4, SLC33A2, UPK3BL1, RASSF2, INA, IFI44, TSPAN12, PTCHD4, OSR2, CD44, C3, PLS3, GPX2, DKK1, PKP1, HOXA1, CELSR2, AP4M1, KRCC1, UBALD2, HMOX1, REN, ABCG1, MOB3B, RTKN2, IFIT1, BCAS1, VEZT, ETV4, SREBF1, MGAM, ADAMTS6, FBN2, CCDC80, TNS4, PADI3, FRAS1, TCN1, GPCPD1, KLK6, S100A9, PPP2R3A, FXYD3, LCP1, MEX3D, CCDC150, ANOS1, LTBP3, ACER2, PSG4, DHRS2, SOX4, PCDH1, CACUL1, COL11A2, ACOT11, STAT4, ADGRL2, MMP14, MBTPS2, CCL5, DGAT2, CARNMT1, USH1G, GOLPH3L, SLC5A6, EGFR, MAMDC2, PPARGC1B, IL10RB, DUSP8, EIF3CL, CEBPA, UBE2H, M6PR, ASNS, LAPTM5, YPEL2, HCAR1, RAPGEF3, MMP13, DSEL, GABBR2, RGS16, FRMD3, OTOGL, RAPGEFL1, RSAD2, TIAM2, PARP1

Column: 41467_2024_54246_MOESM5_ESM.xlsx-RT112-Numb-KD_vs_Ctr-KD-ensemblGeneId
Genes (493): IGFBP3, ALDH3B2, SMIM5, CSTA, P2RY6, HCAR2, IL10RB, ZFHX3, NEGR1, CAPNS2, CIZ1, EGLN3, GLP2R, VXN, MFSD2A, MFSD6, PAPPA, ERP27, ADAMTS6, NT5E, CMTM3, SOX4, NRK, PSG5, CCN1, TMPRSS11E, RDM1, FBN2, COXFA4L2, PCSK9, SHROOM2, RASA4, DGAT2, QNG1, GPX2, CCDC85A, HIP1, SPINK5, SDC2, MVP, NCF2, CYP2S1, FHOD3, EPSTI1, REN, CLDN16, DSEL, CACHD1, PXDN, PELI2, CMPK2, TGFB2, TFPI2, TINAGL1, MYZAP, SIM1, NALCN, VDR, SQOR, MAP2K6, CDC37, PLCXD3, CCDC150, UNC5B, SERPINB2, IRAK1, B3GALT5, TRIB3, KIFC3, SLC43A1, CISD2, TPCN1, MAP2, MEGF6, ALDH1A3, KAT2B, SLC37A2, MOB3B, HCAR1, BCAS1, GLTP, DUSP8, HOXA3, DOCK9, PNPLA1, FYCO1, CACUL1, RASA4B, SEC14L2, AP4M1, PGM1, MMP14, FRMD3, SLC39A8, ANKRD1, UBA6, SH3PXD2A, RAB30, THBS1, AUTS2, DHRS2, BHLHE41, ARL14, TMA7, XDH, SLC33A2, HTR1D, STON2, SDC1, PTCHD4, COL11A2, SLC9A2, CPNE7, CHCHD4, KIAA1191, ADGRE1, TIAM2, ERBB4, ODC1, SPOCK3, MACROD2, ABTB3, C3, CC2D1A, MYPN, VEZT, HDGFL3, TSPAN8, CAPN8, PLEKHG3, LMO7, SEMA3B, RASSF2, SREBF1, KLK6, PLD6, VIM, UGT1A10, HSPE1, ALPG, LIPA, NEK6, CPD, NGFR, MTUS2, NUMB, RAPGEF3, VSIR, GPC4, CPPED1, UBE2H, COL5A2, ARHGAP29, RNASEH1, THBD, DHRS3, HMCN1, MATN3, TNS4, L1CAM, SPP1, SPNS2, CELSR2, SCD, PSMB9, FAT2, SH3BP2, KDM6A, UBALD2, CFAP44, CTSF, S100A9, CRLF1, CDCP1, SFXN2, ST6GALNAC1, SLC5A6, ARL4D, MMP2, CCDC69, FAM187A, SEMA3A, MACC1, YPEL2, CEACAM1, RNF166, LCN2, SLC2A12, TUBB3, EDIL3, OPN3, KIRREL1, KLHL29, HDDC2, GABRP, FOXL1, FZD10, ATP2C2, PARP1, SORL1, PCLAF, FRAS1, KIF3C, NETO1, GIPC1, TFEB, MGP, PPARGC1B, ADAMTS1, CEBPA, TGM5, RAB26, PKP1, VAV1, IFIT1, OAF, BDKRB2, ADGRL2, PCDH1, SYT16, FGD5, AKAP12, ENC1, CCNE1, ESRRA, SLC9A7, EPGN, DDIT4, IFIT2, NIBAN1, UTRN, P2RY2, TENT5A, WTIP, MEX3D, RAET1G, ALDH3B1, C16orf54, SAMD4A, HMOX1, IL9R, TWF2, CTDSPL, ZNF678, LAMA1, CALD1, ADCY9, SLITRK6, DENND2B, PSMA2, KRT6B, UBE4B, SH3TC1, ABCG1, DENND1A, CERS3, BBOF1, NRP2, SFXN3, DHRS1, METTL21A, ZMIZ1, KATNAL1, FXYD3, FSCN1, UPK3BL1, ZNF185, IGFBP4, DOLK, MGAM, PHGDH, SEMA5A, TNFAIP2, IFFO2, PAPSS2, MAPK13, LGMN, PLXNB3, EGFR, CGNL1, EPHA3, DIO2, PPFIBP2, NECTIN1, CTNNA1, SCML2, ETV4, OAS2, SLC7A2, ASMTL, APOL3, MITF, ACOT11, MBTPS2, DAB2IP, TRIM31, OTOGL, GPAT3, RGS14, SLC16A12, PLAAT4, MYO3B, PRSS23, KLK10, TCN1, BATF, LAPTM5, PODXL2, LTBR, RASSF3, MB, PKDCC, KDSR, ID2, ZNF750, SEC31B, SOX7, HOXA1, LOC128125822, HACD2, TGM2, HSD11B1L, PADI3, DEPTOR, EIF3CL, COL4A4, PPP2R3A, DDAH1, COX7A2, CLEC7A, ASNS, H1-0, FAHD2A, SLC6A2, ICAM3, GOLPH3L, TSKU, MCOLN3, TAGLN, SLC2A9, GSKIP, SLC7A11, RAC2, PLS3, ALDOC, COL4A6, SUMO3, IL1B, EPHB2, BLACAT1, SLC9A4, EIF4EBP1, DYNC1H1, DUSP7, ST3GAL4, PLEKHM3, VLDLR, AOX1, EPHB3, CAV1, NUTM2A, LTBP3, HAS3, ANXA3, MOB3C, CLCA2, TMPRSS4, SYTL5, NRBP2, FTL, COXFA4L3, RSAD2, NLN, ELAC2, DLK2, UPK1B, CD44, MAMDC2, RAPGEFL1, VEPH1, PRR15, TMPRSS13, SOCS2, MMP13, F3, ADAMTSL4, TNFRSF19, MAML3, RASSF6, P3H2, CRISP3, ACTBL2, IFI27, HCAR3, SEMA4B, PPM1H, S100A10, LIMS4, PXK, CASP14, DYSF, INPP5A, S100A8, M6PR, GPCPD1, CCDC80, EFEMP1, RGS16, THSD7A, FBXW10B, FYB1, PTGS2, PLA2G2F, CELSR3, INA, EDN1, RASD2, ALPP, TGFB1, AGR3, USH1G, ACER2, MTFP1, IFITM1, ITGBL1, LCP1, PTPA, SPG21, CEMIP2, CPA4, DKK1, MYL9, TUBA1A, PLA2G4B, MGLL, SCNN1A, NDRG4, RGS3, USP18, CCN2, IL6R, NDRG1, RFFL, ZNF738, GABBR2, TSPAN12, TRIM8, ENOX1, ANOS1, IFI44, HEPACAM2, CAVIN1, FN1, PSG4, CCL5, HERC5, GLUL, SPRR3, MOCS1, IGFL1, ALDH4A1, KCND2, MTMR2, OSR2, KRCC1, RAET1E, CADM2, S100P, FKBP14, SEMA3D, ITPRIP, PMEL, RTKN2, STAT4, FAT4, GLIPR1, PHEX, CARNMT1, IGFBP5, DENND5B, LPCAT2, GCOM1, CD68, DIPK2A, CAPN5, NSF, DNAJB4, TPM1, ST6GALNAC2, CLU, STRA6, NOL4L, SACK1A

Column: 41467_2024_54246_MOESM6_ESM.xlsx-KK47-Numb-KD_vs_Ctr-KD-geneSymbol
Genes (1040): H6PD, UVSSA, PLIN3, TTC17, RBM38, NXNL2, ZNF540, TM7SF3, IQCH, ELK3, FKBP2, HMGCR, ABCA6, MYH10, STRA6, LRP1, NEDD9, LANCL3, COL11A2, CKS1B, TMEM45A, SDCCAG8, TMTC2, RXYLT1, ANKRD40, GLRX2, LAMP1, CHCHD4, MYH15, IFT38, TIMM9, F11R, MMP15, TMEM102, HHIPL2, STX17, IFT74, COQ9, ATF4, ZNF598, H2BC18, CYP3A7, PMAIP1, RASSF9, PFKFB4, UCP2, IAH1, PIM2, KSR1, PTGES, TIAM2, LMCD1, CRYZ, DPH6, RHBDL2, MAP1A, ABCC3, ZNF639, PCDHB11, PROM1, LAMA5, TARS1, HSP90AA1, DLG3, PXK, TICAM2, TCEA1, GPNMB, MTMR2, PGM2L1, THAP4, ATP6V0A4, KRT80, RSL24D1, RNASEH1, EIF1, ARHGEF2, NEGR1, CLPTM1L, TMEM14A, DSEL, SRRM2, CPA3, BEST3, CFAP97, AIM2, PER3, LRTM3, AK6, MST1R, FBXO33, MLEC, MRPL58, PLBD2, MAK16, MBNL3, H2AC16, NGEF, PAPSS2, UBE2H, SLC9B2, IFT57, RHOV, PBXIP1, SAP30L, SMIM20, GNAI2, RNF125, H2AC17, TRIML2, LOXL4, FAP, KIZ, SLC35B2, SRGAP1, MPP7, MNX1, EVI5L, SEMA5A, DPF3, MRPS10, STARD10, DNAAF3, FAM241A, TMT1A, RMDN2, ERBB3, CFI, SPINK4, SPINK6, SULT1A1, CHRNA5, KIF9, HSBP1L1, HSPA1B, DDAH1, EFEMP1, FLYWCH2, CYP1A1, MLXIPL, SERINC3, BMF, SIRT5, PHYKPL, TCN2, MKKS, HTT, MAP1B, RAB3D, MAP3K9, KLHL13, DNAH5, S100P, H2AC8, SRGAP2B, CARS1, COL6A1, TOM1L1, CLPTM1, KMT5A, COX7A2, POLR2A, SEMA3B, DDR2, APOBEC3C, ZBED2, PALMD, GLA, SPRY3, SELENOW, RBCK1, NSMCE3, TULP3, PSG9, MCUB, PTGR3, DHRS11, ASMTL, TSPAN8, COL12A1, ATP8A2, IFFO2, AKAP10, TRAPPC3L, FAT4, THBS1, TSPAN13, SLC38A12, WAC, SEMA3D, CRISPLD1, RARRES2, AKNA, DPH5, CTSH, JMJD6, GFPT2, CCNYL1, WDFY2, GPRC5A, EXOSC8, CNTN1, CCN1, RGS5, CLN3, SHC3, DNAJC3, MYZAP, TOGARAM2, BCAT2, HDIP1, CPA4, CLMP, ZSCAN29, SLC35B3, ST3GAL6, ZZZ3, ANKS6, HFE, BBC3, ZNF618, MAP1LC3B, VTN, ELOVL7, TEF, ALDH1L2, C4B, PTPN9, SYPL2, CDC37, ENTPD7, FURIN, CACUL1, PTGFRN, ARRDC4, TUBE1, CNTN5, APH1B, ATP2A2, KRT17, PTPRF, TRIM34, IFI30, PADI1, S1PR5, AOX1, ZC3H6, FKBP11, IFRD1, FOXRED2, ALPP, SNAPC5, RNF20, SLC25A4, GRIK2, VDR, RNF130, IQGAP1, IL1B, H2BC26, AKR1C3, NAV1, NCCRP1, NOLC1, PCDHB2, TUFT1, PARP1, MYRFL, HNRNPF, TMEM144, ASNS, DIS3L, SUMO3, GGACT, EPB41L3, YARS1, AJUBA, RNFT2, GKAP1, KAT2B, CREBL2, PTPRS, ABCA8, KIAA1191, ATP6V0A1, PRPF3, ALG1, MSRB3, COMMD7, KCNK6, SPIN1, CNPY4, RNF144B, ITGA2, ALKBH8, ATXN10, TXNRD3, ADGRG1, DGKI, BSCL2, DEPDC7, HAX1, REEP1, MTHFD2, ARID2, ATF3, STEAP1, PXYLP1, MACROD2, VASH2, COL4A1, H4C12, GPR3, TRIM8, BOD1, NR1D2, BLOC1S2, ALDH7A1, KDELR3, ADAM21, ZBTB2, MOCOS, RNF187, NGRN, FAM149B1, RNF135, RAB29, NCOA7, HPD, H1-4, SLC12A2, B4GALNT1, ZNF823, U2AF1L4, WIPF1, AGTPBP1, ACTC1, TMEM50B, GM2A, PLCXD1, KCMF1, RAB42, CATSPER2, SEZ6L2, THG1L, LSMEM1, ANTXR1, MCTP1, MGST1, PER2, NPIPA9, PPFIA4, HDGFL3, MALL, MDM2, SGK1, HLA-B, H4C15, EDIL3, ITGAD, AGT, MMP19, ZNF10, PKD1L2, PCDHB13, CBX4, RNF146, MASP1, RAB6B, PLPPR2, SLFN5, AK7, WNT2B, FZD10, IL18, FDFT1, CEP112, S100A10, CYB5D2, TRIM5, CELSR2, SERPINB7, H2BC14, PDGFRL, PLEKHB1, MAPRE2, PCGF1, UXS1, ARL14, IL1A, RIGI, PTPRR, ELL3, GSKIP, M6PR, EDNRA, JAG1, ADRB2, KDSR, SCARA5, EIF4EBP1, IGFBP3, RNASEL, SLC50A1, KYAT3, TRIB3, GADD45A, DHCR7, BMPR1B, IL1RN, STK39, DAW1, SOX4, GTPBP2, ENG, FOXF1, AREG, HSD17B7, CTDSPL, MAP3K20, CDH5, WASHC3, PDIA6, SLC1A4, ASIC1, SYT16, KAT2A, CFH, PAPPA2, SH3TC1, SPOCK1, TBCEL, IKBIP, ACAT2, ZC3H12C, SLC35C1, ERVV-2, PPARGC1A, NXT1, H1-0, H3C10, SH3TC2, KICS2, KRABD5, CES3, RPL22L1, PLEKHH2, NEB, PPP2R5A, ST8SIA5, ZNF511, MREG, IFIT3, CLIC4, CHAC1, PTGFR, TSPAN19, TPP1, SLC1A5, KCTD18, ZC3H8, H4C14, CLEC2B, C5AR2, KLF13, GK, SERPINI1, ASS1, RWDD2B, LAMA4, SKA1, IL6, ATP8A1, H3C7, ZNF623, NR4A2, LRRC8C, PRELID3B, NRG4, LRP1B, ASAH1, SQLE, PYROXD1, EPHA7, HNF4G, TGFBI, INTS6, IDNK, SVEP1, GPT2, C2orf42, ERG28, HERPUD1, ZNF410, VANGL1, AP1M2, CALCOCO2, ODC1, ESYT1, BNC2, LIPG, RAB27B, TANGO6, EFNB2, EMP3, SRGN, PTPRB, SLC6A9, ULBP2, CXCL3, NCSTN, JDP2, BACE1, MED10, BTD, ZFP14, PSG5, TRAK2, ATF1, GLIPR1, CREB3L2, PADI2, SLC6A13, TM4SF19, HKDC1, H2BC4, TUBB3, H2BC3, CTNNA1, MINPP1, PTPN13, CTSF, PPIL1, OASL, FBLN5, PTGES3L-AARSD1, DNAJA3, TXNDC15, LOXL1, MTX3, SESN2, GJB3, GLP2R, SYT1, CDH12, COL27A1, PSG1, LHX9, CXCR4, EPHA3, SHMT2, SH3PXD2B, H2AC7, IFIT1, PLB1, MTFP1, DOCK4, ADM, METAP1D, KIF27, ZNF146, MBP, PRMT3, PCDHB16, PPP4R3B, HSPBAP1, PHGDH, INPP4B, PSG2, GPR85, SLC6A6, TNFSF13, DMBT1, ITM2C, KIF3C, TMEM47, PGAP2, ALDH3B1, VIPR1, GDF15, CARD14, SLC5A6, SPINK13, SNX24, AARS1, CD81, PMEL, AKNAD1, AHNAK2, TRAM1, ACVR1, CRELD2, MAPKBP1, SPIRE1, NUMB, LPCAT1, PCSK1, KCTD12, NKAPD1, PIEZO2, PTGER4, VAMP1, H2AC6, COQ5, H1-2, MB, HMOX1, NEU1, PDGFC, ICAM1, FGFBP1, AVPI1, NIBAN1, CIZ1, ZNF114, MSTN, CA5B, H3C8, CGGBP1, ELOVL3, HMCN1, PSMA2, BACE2, KCNH5, IKZF2, FMN1, HHAT, TPST2, FZD3, SCN4A, C2orf15, DDX19B, CEBPB, NAV3, TAPBP, ULBP1, SEMA3G, ZNF367, GPR160, STAT5A, FLACC1, LIPA, HSPA5, CIART, ELAPOR1, TSC22D3, GNA13, ERO1B, EOMES, DESI2, IL7R, ZNF587B, AAMDC, SCMH1, MMP2, KITLG, MRM2, EBAG9, FAM135A, CYP1B1, PRR5L, FANCE, LARP6, BLTP3A, ANKRD1, CTH, PXMP4, TTC8, INHBE, PPM1L, ITGB8, MKNK2, TNRC6B, LUM, TLR4, FOS, SLC33A2, LRRC58, GNS, TMEM156, FGFR1, BCAP31, CHURC1-FNTB, DBP, ST3GAL4, ABCA9, SLCO1B1, SLC26A7, ECM2, TOP1MT, IGF1R, CDH13, P4HB, EXPH5, NEK6, TENM2, CXCL2, RP9, MICB, DDR1, FGF2, MITF, DKK1, BDKRB2, C1R, RNF41, CCDC90B, FBXO32, UGT8, PSG3, GDA, CAP2, EHF, ADAM12, DDIT3, OSBPL7, GKN1, DDB2, DUSP6, MUC13, IGSF10, SIAE, ITPR1, GTPBP10, GALNT2, MFAP5, IL27RA, SIDT2, PPFIA3, KLHL4, TSTD2, FZD7, ADAM32, EPPK1, PDRG1, VEZT, RSKR, ELAC1, ZFP90, MDM4, MFSD1, TLR6, ARHGAP29, ARHGDIB, JMY, ABHD14A, TRIM2, ADAM22, FOXO1, EEPD1, KL, PPP1R15A, TMOD2, PDK4, SDF2L1, DNER, SERPINF2, ALPL, MAGED1, ATP13A2, MRPS27, TRIM69, SLC7A11, EPHX4, UBASH3B, RIMKLB, GALNS, MAN1A1, DNAJC25-GNG10, PCYOX1, STC2, ELF3, STXBP6, PLPP5, CYP26A1, SLC35F3, CALCRL, PLD1, ZNF768, IFIT2, HDDC2, PCDHB14, EPHX1, HLA-DMA, EDN2, TM7SF2, AKAP7, PCK2, CAB39L, NRXN3, HOXB9, ISG15, RAB23, ANKRD37, FST, WNT5A, CALHM4, ZNF239, SYNPO2, DNAJC9, ERMARD, CEP55, WDFY1, NUCKS1, GABARAPL1, ABHD3, GCC1, LPCAT3, AUP1, PSPH, SLC17A5, TMEM184B, RPL39L, INPP5A, APOL6, HSPA1A, LDAF1, NBPF20, FRMD8, RFK, ABCA13, RRN3, TMA7, IRF2BPL, DDX60, RNASEH2B, PLGLB1, TXNIP, BEST1, HINT3, RRS1, SLC41A2, MSMO1, YIPF1, RARRES1, SYCE2, GCNT2, GFOD1, COL3A1, HLA-DRA, FSIP2, TTYH3, IGFBP1, MAPK4, ADGRF4, MFSD6, CBS, CDC37L1, ZDHHC11B, MTARC2, H2AC25, JUN, SMYD5, C5, AATF, S100A2, AKAP12, H2AC14, GIN1, ITK, BMP5, FYN, PABIR2, H4C11, HCN3, NPIPA1, GPR37, SIAH1, GPR155, NEO1, TMEM80, SPG21, DHRS1, CTSV, FBXW10B, EIF2S2, CAV2, ADD3, UTRN, CPE, FUT1, MN1, PNPLA6, ANGPT1, ADORA2B, SLC38A7, ITGA5, VPS26B, FGFR2, CD180, NEXN, CISD2, PRDM5, KCTD15, IFI44, JAZF1, CRISPLD2, DUSP12, FUCA1, FLRT3, CDON, ERBB4, H4C3, RIMOC1, CLDN1, CCNB1IP1, PSAT1, GPCPD1, BUD31, GPR143, KLLN, SPINK5, GNPTAB, FN1, DISC1, IDH1, SLC68A1, TMEM236, HLCS, PAPSS1, WARS1, PCDH7, IGFN1, CDKN2B, CCDC24, FEM1B, TMED9, WDR25, LONRF1, NR2F1, IARS1, ABCC5, SYTL2, SAMD9L, CEBPG, PLCXD2, CRYM, C2orf92, SP110, GRPEL2, S1PR2, NFE2L3, RAET1L, INSL4, MYLK3, COL15A1, KIF15, ABCB1, TCN1, FRK, CCN3, SLITRK6, SPTLC2, CWC27, FBXW4, COL11A1, SDHAF4, ADGRG6, HECTD3, NEK10, H2BC7, H2AC20, ADCY9, GARS1, EML2, PTPRQ, CD226, SLCO1C1, G6PD, HSPE1, H3C2, CD109, DUSP4, FRAS1, PDE4DIP, SPCS3, FANK1, FAM86B1, GBP3, FSCN1, EPCAM, TCAF2, PLGLB2, BTBD1, MARS1, NOMO1, FASN, XPOT, AHNAK, TOX, SARS1, HDAC1, ALG8, S1PR1, NUPR1, DHRS12, GOT1, FAM151B, MACROD1, QPCTL, HSPA8, SLC45A2, CADM1, SSTR1, MIF4GD, AMOTL1, RASEF, TSPAN6, DSP, CDC42EP1, WNT3, MED8, PCDHB15, SH3BP2, ACAD11, LURAP1L, IDI1, ZNF165, TMT1B, ST7, USP25, LOX, ONECUT2, GPX3, SMIM19, HR, SMKR1, PEX6, PRDM6, IL31RA, RAD23B, H3C4, GRIP2, YPEL5, KISS1R, MDH1, CALR, IL20RB, CDKN2A, IQCB1

Column: 41467_2024_54246_MOESM6_ESM.xlsx-KK47-Numb-KD_vs_Ctr-KD-ensemblGeneId
Genes (1041): GPCPD1, NEO1, IL18, APOBEC3C, HNF4G, IAH1, PTPRB, SYCE2, C2orf15, CHAC1, SERPINI1, MICB, PTGFR, ATXN10, FRMD8, IKZF2, UBASH3B, HINT3, HDDC2, PKD1L2, UTRN, GFOD1, ABCC5, RAB23, PCYOX1, DDIT3, DHRS1, STEAP1, KCNK6, ALKBH8, SH3BP2, EEPD1, MAP1LC3B, SPTLC2, CTSV, BCAT2, PSG3, SRGAP2B, SLC6A9, ABHD14A, ADGRG6, LMCD1, CREB3L2, BEST3, STRA6, SCN4A, TMEM50B, MFSD6, TICAM2, KCTD12, H1-0, ATF4, SESN2, MACROD2, IRF2BPL, HSD17B7, KDSR, JMY, ARHGEF2, ADM, MUC13, FAM86B1, ALDH7A1, ASAH1, ALG8, CDH13, HSPA1A, COL27A1, SHC3, DGKI, BACE2, NUMB, CREBL2, MBP, MTARC2, CA5B, PXYLP1, CRYM, H6PD, ST8SIA5, METAP1D, MED8, AK7, EPB41L3, EDNRA, IFI44, EFEMP1, IFI30, EIF1, ITPR1, SLC41A2, NKAPD1, SNAPC5, CTSH, PLGLB1, DNAAF3, TSPAN8, H3C10, HDGFL3, DSP, SPINK4, PTGES3L-AARSD1, SRGAP1, H2AC14, SCARA5, H2AC17, RAB27B, CDC42EP1, ATF1, MSRB3, CTH, CELSR2, CD81, MINPP1, ALDH3B1, ZBTB2, BBC3, AKNAD1, LARP6, EDIL3, DAW1, PHGDH, HERPUD1, LRP1B, NPIPA6, RNF144B, CGGBP1, SLC26A7, CCDC90B, H2AC25, FAP, GABARAPL1, LPCAT3, TMEM102, PSMA2, MLXIPL, SRRM2, WDFY1, HLA-B, HCN3, NEU1, BMP5, CNTN1, IGFBP3, CIZ1, ITGB8, CEP112, MDH1, PPP2R5A, ANKS6, NR1D2, TULP3, PER2, HPD, AP1M2, NRXN3, CRISPLD1, XPOT, EHF, TCAF2, STAT5A, SDF2L1, DBP, PLEKHB1, EIF4EBP1, BDKRB2, IFRD1, FUCA1, GLRX2, SLC9B2, RNF125, TOM1L1, CISD2, SLC38A12, KIF27, RNF146, TMOD2, S1PR2, AARS1, C2orf92, BMPR1B, FBXO32, C2orf42, SLC50A1, WDR25, EPCAM, POLR2A, SYTL2, MFSD1, IGFBP1, ERBB4, PNPLA6, CHRNA5, ATP13A2, PRDM6, GNAI2, PLEKHH2, LURAP1L, OSBPL7, RASSF9, AIM2, IL6, MAPK4, RAB29, SULT1A1, DKK1, H2BC18, COL11A1, TMEM236, SLFN5, MAP1B, H2AC16, TMEM80, TARS1, WDFY2, CYP1B1, AGT, PSG1, MLEC, CDH12, PRELID3B, SAMD9L, ATP2A2, ELF3, CXCL2, EOMES, CBS, SMYD5, AKAP10, ADAM32, ABCC3, DHRS11, P4HB, BACE1, TUFT1, PTPN13, CLIC4, MYH15, VEZT, PROM1, SCMH1, RNASEH2B, RRS1, CARS1, PLPP5, GDF15, PDK4, KRABD5, SLC17A5, TRIB3, MN1, WAC, SPINK13, KMT5A, DNER, PTGER4, RHOV, SEMA3D, KIZ, PLCXD1, HSPA5, NR4A2, TMED9, IDNK, DPH6, PCDHB13, DESI2, PEX6, INSL4, ZNF114, DIS3L, ERG28, GALNT2, FLACC1, TRAPPC3L, LIPG, DNAJC25-GNG10, NUPR1, AATF, CPA4, SARS1, WARS1, C5, HNRNPF, FEM1B, COL15A1, IQGAP1, HKDC1, WNT2B, PGM2L1, PSAT1, GPT2, TCN2, FAM149B1, NIBAN1, H4C11, TCN1, MAN1A1, EIF2S2, H4C12, PARP1, SRGN, FOXRED2, SGK1, SIDT2, MNX1, SDCCAG8, QPCTL, PCDHB15, FZD7, CALR, CAP2, SPINK6, RSL24D1, H2AC7, HLCS, KIF3C, H4C3, NGEF, DHRS12, FZD10, BTD, ST3GAL6, S1PR1, CD226, AJUBA, RNF20, TBCEL, LDAF1, COMMD7, PXMP4, HMGCR, HSPE1, B4GALNT1, YARS1, VPS26B, CCN1, YPEL5, IKBIP, TOP1MT, ITGA2, BOD1, PPFIA4, MACROD1, IL27RA, UXS1, PAPPA2, OASL, PIM2, NEXN, NGRN, ADGRF4, GK, JAG1, PCDH7, PADI2, LRRC58, SLC35F3, RRN3, GPR160, ZDHHC11B, PCGF1, CYP3A7, EPHX1, KITLG, SPRY3, RFK, NAV3, TAPBP, ST7, FRAS1, FSIP2, PHYKPL, SLCO1C1, IQCH, G6PD, GPR85, GDA, TMT1B, GNS, CLN3, TLR4, NUCKS1, ELOVL3, SYNPO2, ASMTL, VAMP1, GCC1, NEK10, KDELR3, KLHL13, ANKRD1, IL31RA, AMOTL1, DUSP4, PPIL1, SLC35B2, KCTD18, DDR2, TPST2, RAB3D, CTNNA1, SUMO3, ABCB1, LANCL3, CEP55, ARHGDIB, NAV1, ZNF540, PTPRQ, DNAJA3, REEP1, CES3, ADD3, ADORA2B, PLD1, LHX9, U2AF1L4, H1-4, PPM1L, DOCK4, PLIN3, YIPF1, CRELD2, CEBPB, THG1L, FUT1, ZNF598, KLF13, AVPI1, TENM2, RXYLT1, IL7R, SSTR1, MTX3, TTYH3, SPIN1, BUD31, RNF135, VIPR1, PABIR2, FANCE, TEF, KCNH5, F11R, ADAM12, PSG9, TRIM5, CARD14, NR2F1, CYP26A1, TRIM2, CAV2, SVEP1, ZNF768, SLC6A13, RSKR, TNFSF13, CALCRL, GRIP2, LPCAT1, GSKIP, ZNF146, KRT17, ZSCAN29, SPIRE1, AREG, SIAH1, AUP1, PRDM5, LSMEM1, FGFR1, TSPAN19, ZZZ3, IDI1, CTSF, S100A10, ADAM21, ZNF410, LIPA, BTBD1, RBCK1, MSMO1, EXPH5, BLOC1S2, TRIML2, MAP1A, RIMKLB, KAT2A, MYLK3, CHURC1-FNTB, GPX3, SEMA3G, PTGES, PDE4DIP, INTS6, LUM, EPPK1, COL12A1, FN1, WIPF1, HMCN1, SOX4, MMP15, ABCA6, SPCS3, AKAP7, TRIM69, MTHFD2, ITGAD, RNASEH1, C1R, GRPEL2, KIF15, VDR, PTGFRN, IL1B, PCDHB2, NCOA7, ZC3H12C, FBLN5, MALL, CWC27, GJB3, LAMP1, GTPBP10, LOXL1, S100P, ST3GAL4, NSMCE3, TMA7, CDC37L1, RP9, CLEC2B, MAGED1, COL4A1, PXK, BEST1, SYPL2, FKBP2, DSEL, PLBD2, DNAJC9, ATP8A2, FGFBP1, PMAIP1, GNPTAB, FURIN, MRPL58, FST, PDGFRL, KSR1, AHNAK2, H4C14, TMEM144, CKS1B, ISG15, FYN, FMN1, SLC45A2, LRP1, EVI5L, DLG3, PMEL, MST1R, SERPINB7, SERPINF2, GPNMB, JMJD6, SH3PXD2B, VTN, RBM38, ACAD11, MTFP1, LOXL4, HDAC1, KRT80, PCSK1, NFE2L3, GKAP1, ADRB2, DNAH5, GIN1, ATF3, SMIM20, HAX1, GRIK2, HLA-DMA, FZD3, TCEA1, CLPTM1, BLTP3A, PAPSS1, FAM135A, RARRES1, FOS, TGFBI, CAB39L, DMBT1, S1PR5, ANGPT1, CXCR4, FKBP11, CD109, RHBDL2, KYAT3, MRPS10, MIF4GD, CCDC24, FAM151B, TM7SF2, DDR1, ENTPD7, WNT5A, ADGRG1, THAP4, FBXW4, CYP1A1, PTPRS, CDKN2A, PCK2, PRR5L, SAP30L, AAMDC, USP25, GLIPR1, SELENOW, IGFN1, GPR143, SERINC3, RARRES2, NCCRP1, SLC6A6, ESYT1, PLCXD2, IFT57, SLC5A6, MRPS27, SLC1A4, CYB5D2, H2BC14, EBAG9, H2BC3, TMEM14A, SLC38A7, ENG, DDX60, GADD45A, ELOVL7, PTPN9, BNC2, UBE2H, PIEZO2, CNPY4, CTDSPL, ZNF165, HECTD3, FGF2, SLCO1B1, ACTC1, PPARGC1A, PCDHB11, SPOCK1, HSPBAP1, LAMA5, MKNK2, ANKRD40, FOXO1, AGTPBP1, ONECUT2, ZFP90, LAMA4, STC2, ADAM22, SLC7A11, NPIPA1, GNA13, TSPAN13, KICS2, IFIT1, TANGO6, MAPKBP1, ITGA5, RPL22L1, MSTN, PLB1, ACVR1, CADM1, RIMOC1, CDH5, CPE, TRAK2, KLLN, MYZAP, C4B, ERVV-2, TOGARAM2, ODC1, KLHL4, UVSSA, FDFT1, UGT8, FRK, GFPT2, RNFT2, GLA, JAZF1, IARS1, NPIPA9, CCN3, PRPF3, ZBED2, CIART, FSCN1, FBXO33, CBX4, HFE, DDB2, LOX, CHCHD4, LONRF1, KCMF1, GALNS, COL11A2, MDM2, CPA3, H2AC8, RNF41, PSG2, COL3A1, MMP2, AKAP12, PCDHB16, ABCA9, STXBP6, FLRT3, RNF187, SMIM19, CXCL3, ASIC1, TPP1, NRG4, SPINK5, GBP3, PPP1R15A, ELK3, CATSPER2, SNX24, MGST1, SYT16, NOMO1, PDGFC, ATP6V0A1, PGAP2, CDKN2B, ANTXR1, DNAJC3, SQLE, HOXB9, PSG5, H2BC7, HSPA1B, ZNF239, ALDH1L2, SLC35B3, MARS1, AKR1C3, ALPP, CCNYL1, ITM2C, KCTD15, SH3TC1, COQ5, PTGR3, ZNF367, HSBP1L1, FBXW10B, MOCOS, TIAM2, ZNF587B, TNRC6B, DEPDC7, ITK, MYRFL, HLA-DRA, ADCY9, SLC68A1, RASEF, ECM2, IGF1R, CRISPLD2, CDON, H1-2, ERO1B, SPG21, PBXIP1, TXNRD3, EML2, PAPSS2, INPP4B, ZFP14, MCUB, CACUL1, TXNDC15, MITF, RAB6B, NOLC1, ABCA8, PSPH, H4C15, ARHGAP29, ICAM1, TIMM9, CLPTM1L, APH1B, IGSF10, NBPF20, GGACT, IFFO2, UCP2, ZNF618, FGFR2, TMT1A, THBS1, IDH1, TMEM47, PTPRR, COX7A2, RAB42, ELAC1, WASHC3, SLITRK6, DUSP6, CEBPG, HSPA8, MAK16, DDAH1, MBNL3, HSP90AA1, SEMA3B, SIRT5, PPP4R3B, MYH10, H3C2, PFKFB4, MPP7, H2BC26, INPP5A, SLC25A4, EPHA7, ASNS, SH3TC2, STX17, ALPL, MCTP1, ULBP1, ZNF823, MRM2, ELAPOR1, EPHA3, TMEM45A, MED10, GPR155, SP110, TMEM156, TRIM34, RPL39L, KIAA1191, NCSTN, ARRDC4, PRMT3, NEB, IFIT3, SMKR1, ERBB3, EXOSC8, PLGLB2, H3C8, CNTN5, DHCR7, GPR3, DPF3, GPR37, CALCOCO2, IQCB1, FANK1, CLMP, TM4SF19, ATP8A1, CALHM4, H2AC20, NEGR1, CFI, FAT4, MAPRE2, HR, VASH2, MASP1, EPHX4, RNF130, C5AR2, ZNF10, DDX19B, ASS1, IFT74, CCNB1IP1, ALG1, HHAT, NXT1, PLPPR2, MMP19, FOXF1, LRRC8C, PTPRF, RMDN2, TMTC2, CDC37, ATP6V0A4, SLC33A2, AK6, JUN, SIAE, TSTD2, HMOX1, NXNL2, RAET1L, TSPAN6, RWDD2B, COL6A1, BSCL2, RAD23B, ZC3H8, STARD10, EDN2, ARL14, H3C4, NEK6, DUSP12, SLC1A5, HHIPL2, IFIT2, GKN1, KIF9, GLP2R, ACAT2, BMF, TUBB3, LRTM3, AOX1, SLC35C1, TOX, ZNF623, COQ9, GM2A, PDIA6, ARID2, ERMARD, ZNF511, APOL6, SYT1, MFAP5, EMP3, ANKRD37, FAM241A, INHBE, AKNA, CD180, CLDN1, TTC8, MTMR2, SHMT2, MAP3K20, PCDHB14, DISC1, TSC22D3, PDRG1, H2AC6, RNASEL, TRIM8, VANGL1, M6PR, FASN, MKKS, TRAM1, SKA1, GOT1, DPH5, SLC12A2, H2BC4, TXNIP, MB, CFAP97, IFT38, PADI1, CRYZ, IL20RB, PALMD, TLR6, TMEM184B, BCAP31, ELL3, HDIP1, ABHD3, EFNB2, H3C7, JDP2, MDM4, GARS1, PER3, ULBP2, S100A2, RIGI, CFH, AHNAK, SDHAF4, ABCA13, TM7SF3, IL1RN, GTPBP2, WNT3, KAT2B, FLYWCH2, KL, GPRC5A, HTT, GCNT2, IL1A, TUBE1, SEMA5A, KISS1R, STK39, RGS5, ZNF639, PYROXD1, SEZ6L2, PPFIA3, NEDD9, TTC17, MAP3K9, ZC3H6, MREG

Column: 41467_2024_54246_MOESM11_ESM.xlsx-2a_S3a-Unnamed_2
Genes (230): HR, MYCN, PPARGC1B, ZEB1, CNOT7, NLRC5, ELK1, IKZF3, HOXA5, GLIS2, SMAD3, ZNF217, SMARCB1, KLF4, IRF2, DMTF1, KLF1, SP110, TEAD2, TEAD3, STAT4, NFIL3, MYCL, GLIS1, EGR1, SOX9, MYB, NRIP1, LMO2, TRIM29, PML, SMAD1, DLX1, FOXA1, IRF7, CREBBP, CBX5, CEBPB, HIF1A, RB1, OVOL2, TEAD4, PHF12, SPDEF, ETV7, PKNOX2, GLI1, PRDM5, HTT, POU5F1, JUN, ASXL1, EHMT1, SMAD7, PAX5, FOXO4, FOXO1, FOS, H2AX, LDB1, KLF15, STAT5A, ETS2, IRF2BP2, ARNT2, YY1, SIM1, NFKBIA, ID3, HDAC4, SP1, IRF9, TWIST1, KLF5, SREBF2, SIRT2, GMNN, PSMC3IP, BCL6, IFI16, TEAD1, NFE2L2, MZF1, ERG, SREBF1, ZEB2, KAT5, HHEX, ZBTB48, HIF3A, ZBTB18, POU2F2, PAX2, PPARGC1A, KLF11, MRTFB, ECSIT, ATF3, PAX3, MXI1, PROX1, WWTR1, HDAC2, PLAG1, CREB1, PPRC1, IRF6, BACH2, GATA4, HEXIM1, FOXC2, WT1, TP73, TCF12, MXD1, OTX2, HSF1, NONO, CARM1, HBP1, STAT1, NFKB1, MRTFA, ILF3, EPAS1, KAT2B, GATA1, E2F3, TARDBP, HOXA4, COPS5, NKX2-3, HOXC6, TRIM28, ING1, MDM4, NUPR1, BACH1, SOX4, RUNX3, PRDM16, KCNIP3, ARRB1, NCOA1, HDAC6, NFYA, HOXB13, GRHL2, USF1, SIX1, IRF3, KLF6, ETS1, POU3F1, CALR, ID2, BMAL1, RBPJ, SNAI2, NFAT5, BCL3, BHLHE40, ETV1, STAT2, XBP1, PCGF2, ESRRA, YAP1, CEBPA, RELA, CITED2, FEV, NEUROG1, TCF3, SOX3, STAT3, PRDM1, MYC, HOXA10, MYRF, IKZF1, HIC1, MNT, CTNNB1, HIVEP1, HMG20A, CLOCK, IRF5, MGA, LHX1, ATF6, ATF4, BRCA1, TAF4, TP63, SNAI1, EZH2, HNF4A, STAT5B, EP300, NANOG, DAXX, MLXIPL, SP3, NPAT, GFI1, DBP, MDM2, NPM1, ZNF507, VDR, SRF, NFATC2, IRF1, SOX7, KLF2, TOB1, ARID2, ELL2, CCND1, SMARCA4, ARNT, SOX1, EGR2, MBD2, PLAGL1, EHF, ACTN4, KLF7, DNAJB6

Column: 41467_2024_54246_MOESM11_ESM.xlsx-S2a-Unnamed_1
Genes (15): HSPE1, ADCY9, UTRN, EFEMP1, ANKRD1, CTNNA1, CTSF, MTMR2, SPINK5, PAPSS2, CCN1, FAT4, SPG21, ERBB4, FN1

Column: 41467_2024_54246_MOESM11_ESM.xlsx-S2a-Unnamed_2
Genes (12): ST3GAL4, CHCHD4, M6PR, MB, GSKIP, HMOX1, EIF4EBP1, MTFP1, RNASEH1, S100P, IL1B, COX7A2

Column: 41467_2024_54246_MOESM11_ESM.xlsx-S2a-Unnamed_3
Genes (28): GAS7, NRCAM, APLN, SRXN1, TTYH3, IMPA2, SLC8A1, SRF, RRAD, MFHAS1, DENND1A, ST3GAL2, CAMK1, ITGA7, AK1, TGFBI, PALLD, NUAK2, PRMT2IP, COTL1, SDC3, RALY, NFIX, ACTB, FOSL1, FAM43A, SERPINE1, TNS1

Column: 41467_2024_54246_MOESM11_ESM.xlsx-S2a-Unnamed_4
Genes (14): CDH3, CASP8AP2, MTAP, PFKFB4, FANCB, KIF1A, HMOX1, PPP1R14C, S100A8, CLMB, CELSR3, DSC3, KIAA1549L, COCH

Column: 41467_2024_54246_MOESM11_ESM.xlsx-S2a-Unnamed_5
Genes (7): EHBP1, CYFIP2, QPRT, YIF1A, ATIC, EGFR, SUZ12

Column: 41467_2024_54246_MOESM11_ESM.xlsx-S2a-Unnamed_6
Genes (5): C6orf62, MARCHF7, GRK3, CPA4, SARDH

Column: 41467_2024_54246_MOESM11_ESM.xlsx-S2a-Unnamed_8
Genes (19): CKAP2L, CD24, CSF1, PCLAF, E2F2, SPP1, XBP1, NAMPT, FANCD2, SH3TC2, SOD2, S100A8, LIN9, S100A9, FOXM1, E2F1, MASTL, SREBF2, MYB

Column: 41467_2024_54246_MOESM11_ESM.xlsx-S2a-Unnamed_14
Genes (13): MPPED2, ALDH1L1, SALL4, MMP11, S100A8, COL1A1, COXFA4L3, CTHRC1, SNCAIP, KIF1A, GPR15LG, AEBP1, CKAP2L

Column: 41467_2024_54246_MOESM11_ESM.xlsx-S2a-Unnamed_17
Genes (10): MYBL2, PLK1, CCNB1, FOXM1, CDK1, CCNB2, EED, EZH2, E2F3, E2F2

Column: 41467_2024_54246_MOESM11_ESM.xlsx-S2a-Unnamed_18
Genes (20): DDB2, AEN, GADD45A, ALDH4A1, RGCC, FDXR, EDA2R, ACAD11, PANK1, ZMAT3, CDKN1A, TRIM22, MDM2, SPATA18, PTCHD4, RPS27L, GADD45B, FAS, ESR1, PHLDA3

Column: 41467_2024_54246_MOESM11_ESM.xlsx-S2a-Unnamed_21
Genes (8): UPK2, KRT8, UPK1B, KRT18, UPK3B, KRT20, UPK1A, UPK3A

Column: 41467_2024_54246_MOESM11_ESM.xlsx-S2a-Unnamed_22
Genes (10): STAT3, THY1, KRT17, JAK2, KRT5, CD44, ITGA6, KRT14, EGFR, KRT15

Column: 41467_2024_54246_MOESM11_ESM.xlsx-S2a-Unnamed_23
Genes (7): BIRC5, COL4A1, UBE2C, MSN, KPNA2, CDC25B, COL18A1

Column: 41467_2024_54246_MOESM11_ESM.xlsx-S2a-Unnamed_24
Genes (5): CERT1, NEK1, SKAP2, FABP4, MBNL2

Column: 41467_2024_54246_MOESM11_ESM.xlsx-S2a-Unnamed_25
Genes (32): SHOC2, FBXW2, GAPVD1, COL15A1, FLNA, F13B, PPP2R5C, IL6ST, IL13RA1, CLIC4, CXCR4, RARRES1, SPOP, COL3A1, SGCE, LUM, KRAS, TOP2A, EFEMP1, UAP1, PDGFC, KPNA2, SPARC, HLA-DQA1, ARL5A, FBXL5, DCN, SDCBP, LYZ, MBD4, BIRC2, TCF4

Column: 41467_2024_54246_MOESM11_ESM.xlsx-S2a-Unnamed_26
Genes (30): UPK2, CFD, COXFA4L2, ITGB4, LYPD3, TNNI2, KYNU, CTSE, FGFR3, EEF1A2, ST3GAL4, TMEM45A, TRIM29, BST2, KCTD12, CDH11, CA12, MST1R, LTBP3, BMP7, BCAM, AKR1B10, CLCA4, PKP1, TMPRSS4, CRTAC1, LAMB3, FABP4, SH3BP1, ANXA10

Column: 41467_2024_54246_MOESM11_ESM.xlsx-S12a-List_of_genes_in_the_YAP_TAZ_and_EMT_signatures
Genes (22): MYOF, NUAK2, ANKRD1, FJX1, RBMS3, ASAP1, DOCK5, AMOTL2, IGFBP3, CRIM1, GADD45A, CCDC80, TGFB2, PTPN14, AXL, CCN1, F3, ARHGEF17, NT5E, FOXF2, CCN2, LATS2

Column: 41467_2024_54246_MOESM11_ESM.xlsx-S12a-Unnamed_1
Genes (200): DKK1, BMP1, ANPEP, COL5A2, LGALS1, PRRX1, BASP1, LRP1, MFAP5, COL5A3, COL6A3, MMP14, PMP22, SGCB, PLOD1, SFRP1, COL4A2, SERPINE2, ITGAV, ID2, MXRA5, GJA1, FUCA1, ELN, CCN2, NTM, CDH11, NT5E, COL12A1, VEGFC, SPARC, LRRC15, IGFBP3, OXTR, GPC1, CALU, PPIB, CTHRC1, COL5A1, FERMT2, WIPF1, LAMA3, PFN2, TGFBR3, MGP, LOX, MCM7, FGF2, TGM2, COLGALT1, POSTN, TGFB1, COL4A1, MATN2, FMOD, IL15, FAS, P3H1, TPM4, ENO2, MAGEE1, COMP, APLP1, GAS1, PLOD2, FZD8, ECM2, SDC1, TNFRSF11B, ECM1, ITGB1, MMP1, VCAN, FSTL3, NOTCH2, ITGB5, FLNA, AREG, CDH6, SGCD, BGN, ADAM12, IGFBP2, CD44, LAMC2, LAMA1, IGFBP4, EMP3, LAMC1, SGCG, COL7A1, ACTA2, SAT1, FOXC2, LOXL2, GREM1, CCN1, LOXL1, SERPINE1, PCOLCE, CALD1, FBN2, SFRP4, CXCL12, RHOB, ITGB3, SNTB1, FAP, JUN, PLAUR, ITGA5, CADM1, COL8A2, COL1A1, COPA, PMEPA1, PCOLCE2, CRLF1, MMP3, CXCL6, THY1, TNFAIP3, CAP2, RGS4, MEST, COL16A1, VEGFA, PDGFRB, GPX7, GADD45A, FBLN1, NID2, PTX3, TPM2, MYLK, SLIT2, CDH2, FBLN2, MYL9, IL32, CD59, COL1A2, TIMP1, INHBA, SDC4, FSTL1, PLOD3, EDIL3, DAB2, VIM, CAPG, SNAI2, HTRA1, MMP2, CXCL8, TAGLN, QSOX1, SCG2, BDNF, COL11A1, PTHLH, THBS2, FN1, COL3A1, DPYSL3, LAMA2, PRSS2, TGFBI, SPP1, ABI3BP, SLC6A8, COL6A2, PDLIM4, TNFRSF12A, SERPINH1, TPM1, LUM, NNMT, EFEMP2, GLIPR1, DCN, TNC, ITGA2, TFPI2, DST, GEM, IL6, MATN3, FBN1, VCAM1, TIMP3, GADD45B, THBS1, WNT5A, SPOCK1, MSX1, PVR, FBLN5, CXCL1, SLIT3
